Gene lists read by software from the paper's tables and supplementary files (Rummagene). Names were converted to human gene symbols, whatever the organism studied; row order is not kept.

Genes (6): ELN NR3C1 SFTPA1 SFTPB SFTPC SFTPD
Column: v1.xml-Table_1-GENE_ID

Paper: PMC2815247
